Paper: PMC11928623
Source: Rummagene, which extracts columns of genes from supplementary tables. Genes are given as human symbols even where the study used another organism, and not in the table's order.

Column: 41597_2025_Article_4798.nxml-Table_2-Category
Genes (10): PLAC8 SUPT20H C4A C5 C9 C2 C6 C3 C12orf57 C7
